Gene lists read by software from the paper's tables and supplementary files (Rummagene). Names were converted to human gene symbols, whatever the organism studied; row order is not kept.

Genes (8): CCL4, GAPDH, CCL3, IL6, CALCA, CCL2, CXCL2, CXCL5
Column: 41420_2019_Article_193.nxml--Gene_ID
Caption: cDNA with a reverse-transcription kit (Abm, Zhenjiang, China) according to the manufacturer’s instructions. TNF-α, IL-**1**  Primers used in the studyGAPDHTNF-αIL-1βIL-6KCCXCL2CXCL5CCL3CCL4MCP-1

Paper: PMC6609695
